Paper: PMC4346950
Gene lists read by software from the paper's tables and supplementary files (Rummagene). Names were converted to human gene symbols, whatever the organism studied; row order is not kept.

Column: ijms-16-04161.nxml--NLRs
Caption: NLRs. Several NLRs and known activators of DAMPs and PAMPs have recently been identified (**Table 1**)  NLRs-recognized damage-associated molecular pattern DAMP and pathogen-associated molecular patternPAMPNOD1NOD2IPAFNALP1NALP3
Genes (5): NLRC4 NLRP1 NLRP3 NOD1 NOD2
